Source: Rummagene, which extracts columns of genes from supplementary tables. Genes are given as human symbols even where the study used another organism, and not in the table's order.

Genes (577): HIF1A, KDM1A, KAT2B, PTP4A1, PHLPP2, HSPB3, TIGAR, ACOD1, PSMB6, AR, H2BC17, LIPA, AGO4, TNF, IL20RA, APOE, PEX5, SMARCA4, RAB1A, NFAT5, EIF2A, IL13, CTNNB1, SATB1, CAPN3, PPARGC1B, PFDN5, PSME3, TGFB1, HFE, JUN, AGMAT, FCGR2A, ATP8A2, SMTNL1, LMO2, RBM39, FOXA1, COMMD1, HDAC11, DYSF, STAT4, MSH2, SMYD1, IL1RN, EPO, TSC2, RELA, NQO1, LRRK2, TAFAZZIN, BID, RHOB, BRD2, IRF2, IL2RG, IKBKB, CXCL12, LPL, MAP3K7, NPC1, POLDIP2, PURA, NBR1, KITLG, SERPINB8, BNIP3L, TOR1A, NR4A1, PTK2B, CENPN, RCE1, HAVCR2, SIGLEC8, CLCF1, PSEN1, EDN1, ZFP91, ADARB1, DDX5, MYC, SIRT1, ADH5, LAS1L, IL4R, LDHB, SPRY2, CLPP, HGF, ADAR, CSF1, PSMB4, ZNF224, PSMD10, ZXDC, CYP1B1, ERCC6, LRP1B, NKX2-3, FGB, APOA1, ARHGEF28, TYRO3, CLCN5, RIGI, TNFSF11, COP1, TAF12, DRC2, BIRC5, CXCL3, EFEMP1, SLC2A12, LCN2, GAPDH, PIGA, NFE2L2, RICTOR, BAG3, RORC, STOML2, SLC4A1, AP2A1, CASP4, PTGS1, PPARGC1A, PMM2, MAVS, IRGM, GPR4, TREM2, SAT1, CFB, PIK3CG, RBM5, SLC2A3, L2HGDH, FHL2, KCTD10, SRC, NEUROG1, ERBB3, HRAS, ASXL2, S100A8, CFI, SNF8, ETV3, IGF2, FGF2, RBP4, CASP14, MYD88, G3BP2, ZBTB33, INSL5, SLPI, PIK3R1, CD44, SAFB2, KRT5, IRF8, CAB39L, UQCC3, PSMB7, IL4, BTG2, CXCL8, NCOR1, GH2, KDM5A, MYB, CD40, FBXO45, MKNK2, CNTF, STIP1, SMAD3, NRG2, CD1B, NLRP2, NOTCH2, HMGA1, TRD, GPR151, RC3H1, ACKR1, PPP3CA, STAT1, GPR132, SP1, NLRC5, MAPT, S100A9, SUN2, PLA2G2D, INPP5D, MSC, ACKR3, CEBPA, ATP5IF1, PDIA3, TNIP1, IL1A, ABRAXAS2, GBP5, PPOX, YAP1, BHLHE40, TSC1, NSUN2, MLST8, PLN, SIAH1, COQ7, RIC8A, NONO, SNCA, EEF1A2, SSTR2, DLST, ZNF106, ZMPSTE24, TLR3, AGTRAP, CELA2A, JUND, RIPK2, IL6, IL15, FUT8, FOXC1, ETV5, EIF2AK3, SREBF2, UBQLN2, CLIC4, RFX5, ITGB1, ADIPOQ, GNA15, TLN1, MNT, BANF1, IFNG, NOTCH1, KDM4B, TAPBP, COMP, QKI, ALDH3A2, KLK10, TICAM1, HSP90B1, ADAMTS13, OVGP1, STING1, CEBPB, LASP1NB, TCL1A, OVOL2, FER, SUMO2, ASXL1, IFNB1, TP53, SKIC2, PLA2R1, ABCA4, SERPINB7, CARM1, SLC13A1, EGFR, PKD1, PGR, CLCA1, MOG, PKM, SGMS2, AK1, STAT6, AHCTF1, MAPK1, B3GNT2, HNF4A, PXDN, CCL20, FCGRT, HNF1A, CTSG, RPSA, CCDC137, PRL, IL2, MFN1, TLR7, LAMTOR2, CDC73, RNASEH1, ANGPT2, BACH1, SPNS2, MAFA, CLIP1, MYO1B, RBPJ, TXN2, NFE2L1, FOXA2, MKNK1, EIF4B, LDHA, JUNB, STAT2, CREB3L3, BMP10, FERMT3, ATN1, NR5A2, FLCN, BMP7, PELP1, PTGER3, USP22, PLAU, IL1B, OSM, MYADM, KLK1, WFS1, AGT, C5AR1, CST5, LMAN1, NRF1, AFG3L2, ECM1, IRF1, GNA12, GLI1, ESR1, GRN, STK11, ATG5, TCF4, ATF4, PPARD, SNX17, IRF2BP2, IL5, PRSS3, EP300, ZBTB10, VBP1, NFYA, IGF1R, PDK4, TWIST1, MITF, GNAQ, SPI1, IKZF1, CITED2, HYAL1, CHST15, TLE3, WTAP, ARNT, C1QA, TLR4, CFD, PTPN14, RFXAP, KRAS, HCAR1, PTGER4, PTPN11, MTDH, CHUK, GPX2, HRH3, PALMD, PPARG, PLOD1, VCAN, EIF6, MYOD1, IL27, SYVN1, KIT, ARF6, CA9, TRIM2, THBS2, POLDIP3, TMT1B, PSEN2, C2, CLDN7, TGFA, IGFBP2, KDM6A, TYROBP, IL3, ESRRA, SREBF1, SPP1, PHLPP1, UTP3, TRIM23, ZSCAN1, CPT1B, F2, NR1I3, CCND1, TRAP1, IL20, ANXA11, NLRX1, FMR1, COXFA4, ICMT, NCSTN, ARL6IP1, METTL16, DRAP1, EBF1, TEAD1, KDM7A, HIBCH, PSMD8, SEC22B, LDLR, TIMP1, DTYMK, EIF4E, SLC15A4, IFNAR1, HMGXB4, RND2, NRAS, RNASEH2B, SENP2, TREX1, IFNA2, KLF3, EBI3, PARP9, LGALS9, SCAP, APP, NOX4, TNFSF9, PIK3R2, IKBKG, GPS2, REL, AK4, HRG, TIFA, ADM2, SPG7, CIAO2B, PPARA, GSE1, NR3C1, CD38, TXNIP, TGM2, CIITA, NCF1, PTGS2, CEBPD, WFDC1, LDB1, HPS1, CRLF1, ONECUT1, FLT1, KDM8, RXRA, THAP11, ERG, SAFB, IZUMO1R, THRB, KCNJ10, GPR174, NLK, HTT, SLC9A1, RYR1, CFHR3, SIAH2, EIF4EBP1, IL10, IRF4, KLF6, CASP8, FAS, RPS7, PRDM1, HSPA5, TFE3, PRDX4, CBFB, IFNL1, CREBBP, TSPO, MMS19, IFIT2, IL33, HDAC3, AKT1, SHARPIN, SLC40A1, FOS, EPAS1, OGA, CSF3, GABARAPL2, LMNB1, USP8, CDH3, MAT1A, PPP2CA, GSDMB, ZHX2, DUSP1, ALB, YY1, HLX, NLRP12, MMP14, ILF3, HOXA10, PTGER2, SOCS1, STAR, GPX1, ACTC1, PIM1, CLASP2, SPOP, SLC52A1, VEGFA, SP100, APH1A, INS, NXF1, MUC1, NFKB1, USF1, JAK2, ORAI1, SOD1, CTSS, IL21R, PAX5, IGBP1, HBB, HP1BP3, ETV6, HSF1, TRIM41, CSF2, HSPB6, IFI30, ITGAV, ROCK2, ELOVL3, CACNA1C, LEP, TGFBR2, MMP12, STAT3, PFDN2
Column: pgph.0004785.s004.xlsx-Ups_reg-2000-2024_QIAGEN_All_rights_reserved

Paper: PMC12176133
